Paper: PMC7969754
Gene lists read by software from the paper's tables and supplementary files (Rummagene). Names were converted to human gene symbols, whatever the organism studied; row order is not kept.

Column: 41467_2021_21976_MOESM10_ESM.xlsx-Supplementary_data_7-Unnamed_1
Caption: ChIP-Seq assay revealed 400**7**  Supplementary Data 7
Genes (42): ADAMTS15 ENTPD8 SPTB SDR16C5 IVL PCDHAC1 DBP CYP4F3 TJP3 PRUNE2 APLP1 RETREG1 MMP28 GAL3ST1 CD79A SMPD1 PLAT CYP4F11 ADM AXIN2 FNDC11 PLEKHA2 CXCR4 SGK1 DLK2 TNFAIP3 SYBU KIAA0040 GATA6 CFAP410 MYEOV PEAR1 RNF43 OLFML2A KIF12 ANKRD1 GLDC PCBP3 LGR6 HK2 DDIT4L MYO10

Column: 41467_2021_21976_MOESM11_ESM.xlsx-Supplementary_data_8-Unnamed_1
Caption: suggesting that they are indirectly regulated by KLF5 (Supplementary Fig. 7j and Supplementary data **8**)  Supplementary Data 8
Genes (583): EFNB3 MMP25 MTUS1 PRICKLE4 TGFBR3 P3H2 FOXP1 CYP26A1 NTN1 SOX9 LOC728392 DDR2 MEF2C SPOCD1 TMEM8B FHDC1 TMEM38A ARHGEF37 PLAAT4 SCN9A FLG AKR1C1 ANTXR2 CD274 FBXW10 JUN PLPP4 PALM PLAC9 RASSF5 SLAMF7 TNNT1 CRISPLD2 SSBP2 FRMD4A GBP1 KIT AKR1C2 MRAP2 OLFML2B SHANK2 PAPPA KNDC1 TNFRSF11A ILDR2 BARX2 ADIRF CYRIA KLRG2 SLC43A1 MMP1 ABTB3 ACP7 GPR87 PTGES F13A1 SLC4A11 CAMK2N1 KRTAP2-4 S1PR3 PRSS50 BOC SHOX2 HAS3 MMP24 SEC24D MRC2 CLDN2 ENPP2 PLXND1 HAP1 ADORA2B SPATA32 CHST7 GLS2 STEAP1B PREX1 ZNF93 INSC NHERF2 TMEM45A FOLR1 MAP2K6 LTB4R2 CAVIN4 LIMD2 CDH3 GALNT10 SORT1 THBS1 AMOT PRR15 TIGD3 MOSPD1 ARK2C PCSK9 SNCG GAS7 CA12 CYP4F12 SEMA3A RAB26 EPB41L4A WNT10A GALNT12 RBM11 FGF2 TRPV4 DAW1 LIMS2 CLCN4 VDR MN1 HOATZ FAT4 LASP1NB TERT RAET1E MPZL3 PDLIM2 CELSR1 CYLD ALDH4A1 GBGT1 FNDC10 TNNC1 PTK2B ORAI2 HMGA2 CDH1 PARD6A RNF208 TNFSF15 SMPDL3B SYK C14orf132 RADX ATF7IP2 PCSK6 CLDN11 CALB2 P3H3 BMPER ABCA1 SMIM43 TNFRSF1B LAMC3 TSPAN1 AQP3 RNF144B PPM1E COL4A1 PRMT6 MMP3 PODXL SHROOM3 HTR7 RASGEF1A JPH1 IRAK2 DOCK10 SCARF1 BCL2A1 NOG SLC27A2 GNG2 TMEM63C MAP1B PGBD5 ARID5B CREB5 C10orf95 DTX4 VSIG1 FBP1 TPM1 CYP4F2 CNNM1 SLC52A3 CREB3L2 NPTX1 ACHE FOXA2 TNFRSF18 ENOX1 PTPRU PDGFA MOXD1 WFDC3 ANXA8 CEACAM6 NFASC ZNF491 GLI3 ITGB8 SLC22A3 HPDL TIPE3 SEMA3F SYT13 SNAI2 ELOVL6 CBX2 PDLIM3 SERPINE2 HSPB8 CMTM3 ADAM19 IL31RA PTPRH LGI3 RAB38 FOS ELAPOR1 RIMKLA SPNS3 JAZF1 SYT11 BRSK1 HYAL1 TSPAN7 BLK RASD1 SLC39A8 OSBP2 RAC2 SPEG CYP27C1 BEST3 MYL3 PCDHB6 GALNT6 CRIP1 CAVIN2 WNT5A ARHGAP18 SLC34A3 BACE2 PCDHA12 PHYHIP SYNE1 RBM47 VEGFC EPHB6 PARD3B BASP1 RIMBP3C ATRNL1 CASP4 COL12A1 FLRT3 KIRREL2 PDGFC NOTUM CD180 CDK20 TRAK1 RASL10A JCAD EEIG2 RBP7 CYBRD1 ABCG2 MATN2 TRIM2 SFTPD C6orf141 SPDEF MYCL JAG1 DAGLA STON2 LAMC2 PRDM8 SERINC2 PROSER2 LYNX1 PGCKA1 DIRAS3 ZNF462 APCDD1L GAS2L2 PSD4 HACD4 CTRC MUC16 MX1 FAM167B MPC1 RAMP1 ARHGAP31 TENT5C PBX3 NID1 CERS4 CBR3 DPYD COL13A1 NAT16 ASIC1 ST8SIA6 IGFBP4 DDX60 PON3 NRIP3 FAM117B IRX3 F2RL2 SLCO2B1 TRIB2 DNM1 MOB3B CGN MAP2 FOXO1 CHST4 TMOD2 SLC39A4 STARD8 RGMB BHLHE41 COX6B2 GEM NPAS2 EIF4E3 IL12A CDS1 SHROOM2 MME CFHR1 TNIK ZNF682 PDE2A INPP4B SAMD12 BATF2 ZFP42 KLF4 KCNK15 NR0B1 LBH GPX2 TMEM139 BMP8A ZFP3 ODAD2 CDK6 PRSS22 SCEL CYBB ADAM12 RTN1 EML1 ULBP2 SUSD4 SLC6A17 STEAP4 CXCL8 APLN CYP27A1 C1S ADSS1 BMP1 TRANK1 MAL2 TMCC2 OPHN1 ANKRD2 REEP1 GPR173 MARCKS ZNF844 RHOV ARHGEF4 LFNG RUNX2 DOCK11 IL1R1 S100A4 TMEM163 KRT81 NAV3 MC5R EPHA4 THBD EXPH5 NR2F1 PLXNB3 ARHGEF40 ARMCX1 PLPPR3 VXN SLC4A8 HDAC9 CORO2B BMP4 LPAR3 ZBED2 CREG2 ASB5 TMEM170B IRF6 ARRDC3 SLCO1B3 VASN THSD4 DKK3 TMEM200C H3C10 TMEM154 GKN2 FBLN5 MPP1 TMEM45B SERPINB7 GBP2 ARL4C PRICKLE1 EDN2 RTL8B BEAN1 TMEM191B MPZL2 SERPINA1 ARHGAP26 PLEKHO1 KRT4 PBX1 MFAP5 TMEM40 TMEM156 NODAL H3C4 RAB15 PRRG4 ABHD12B LAD1 RYR1 MCTP1 NPW CREB3L1 CGNL1 CNKSR3 ITGA11 IFI16 HERC3 SLC6A11 RTN4RL2 HRNR KLF17 ARHGEF28 MYH15 IL11 BAMBI PSMB9 SLC68A1 CPEB1 MAN1A1 AARD FBXO32 ZC3H12D RIMS4 TNC ZNF486 ANKRD29 PTGFRN COL16A1 ELFN2 ALPG ADAMTS7 FREM2 MECOM VASH1 ALOXE3 MID1 NTN4 SPOCK2 BCO1 SGK2 SLAIN1 TNFRSF9 ARHGAP42 ACSL5 SHANK1 GRPR NAV2 SERTAD4 BST1 PLEKHG4B SOAT2 ZNF385C FRAS1 TAS1R3 ZNF114 DPP4 SP6 COL4A3 PDZD4 CACNA1B NPR2 HID1 MT1M DKKL1 RNF128 CRB2 KRTAP2-3 PPM1K FYN COL4A2 MMP14 FOXC1 MAMLD1 SLCO2A1 C9orf43 CELSR2 RAET1G SMTN C3 CACNA2D2 AQP1 INSL3 IL32 CNRIP1 SPRY4 KRT83 CNTN1 TGM1 PLEKHA5 LDOC1 MYO5C IL18R1 MAST4 CD163L1 PXK SRRM3 G0S2 GABBR2 TEX36 FRY NFATC2 DNAJC6 CCN2 A4GALT AQP2 TMEM178B PPP1R1A TRIM9 RASD2 ZEB2 KRTAP2-2 CCDC148 CLIC2 CFAP299 MPRIP SLC6A3 CIMAP1C NFATC1 BCDIN3D MNX1 TNFRSF13C FBN1 SLC1A3 CDSN FHL2 MFAP3L DTNA OSBPL6 GJB3 TMIE MPP7 CDR2L PADI2 MXRA7 NRG1 OLFML3 MYBPH NOTCH3 RGS17 TNS4 EVA1A TSPAN18 BAG1 GLIS3

Column: 41467_2021_21976_MOESM12_ESM.xlsx-Supplementary_data_9-Unnamed_1
Caption: Fig. 7j and Supplementary data 8 and KLF5KQ (Supplementary Fig. 7k and Supplementary data **9**)  Supplementary Data 9
Genes (219): FAM107B VANGL2 SUSD4 JAG1 ZFP3 VAX2 C14orf132 RPGRIP1 FAM174B GAS7 DPYSL4 UBXN10 MSX2 GLP2R KIF26B APCDD1 TSPAN7 AKR1B15 POF1B FBXL16 NEBL CTSW MAP7 CARD11 HMX1 TRPV4 SCEL DEGS2 GABRD TIPE3 CYBB AKAP3 EXPH5 GKN2 LGSN CFHR1 NUPR1 EGF SGK2 RAET1G CLMP CEACAM6 COL21A1 CYRIA MMP1 DIRAS3 CHST7 ABCG2 RBM47 ARNT2 PBX1 LAMC2 NPTX2 CACNG4 FBLIM1 PPP1R1A TERT GALNT6 MOXD1 C6orf141 ALX4 GABBR2 SLC2A10 STK31 ZEB2 CCNJL CDHR1 HS3ST1 EPHB6 FOXC1 ELAPOR1 CAVIN2 GIPC3 CREG2 TSPAN18 WSCD1 MFAP5 ABCA1 TRIB2 MCC MAML2 ZNF736 RIPOR3 C3 SPINT1 NPTX1 CALD1 TRIM2 CDH1 MECOM PPM1J NPAS1 RAP1GAP CPT1C QPRT GJA1 KNDC1 ILDR2 MYBPH LRRN2 CALB2 AKR1C1 H3C2 CDSN CCDC136 TLR1 CELSR1 MAN1C1 SHROOM2 GNA15 BEAN1 WFDC2 NUDT7 FZD9 CYP4F2 MC5R ZNF415 WNT5B TNFRSF10C RNF182 EGLN3 MID1 LGI3 WNT5A KCNE3 ITGA11 EFNB3 AKR1B10 TMSB4Y ZNF827 P3H3 ST14 LGI2 PDZD4 SULT4A1 CD180 RFPL2 SH3PXD2B SNAP91 KCNQ5 KIRREL2 WIPF3 OGDHL L1CAM MPZL2 TNFSF15 CHI3L1 SYNE1 PLEKHG4B TMEM61 CYP4F12 VILL TAFA4 ENPP2 PPP1R1C SPOCK2 SLC22A17 SBSN NTN4 SYT13 AKR1C2 CXCL5 DMRT3 SAMD9 HSPB8 CCNP RSPO3 PRAG1 BAIAP3 MAPK8IP2 CSF2RA MERTK CEACAM19 ZNF467 FXYD6 CA12 WAS BCO1 MX1 SEMA6B SLCO2A1 NID2 PTPRH MTUS1 TMEM63C F2RL2 ARID5B S100A9 SOAT2 PCDHB8 H3C4 ADRA2C COL16A1 AKR1C3 SELENBP1 DPP4 VWA5B2 FOXL2NB NRN1L STMN3 BTNL9 SYCE1L FHIP1A HMGA2 CCDC69 PAPPA MAP2K6 OLFML3 CLCN4 OLFML2B PLPPR3 HVCN1 GATA4 ATF7IP2 RBM11 PLEKHA4 TMEM8B KDF1 SGPP2

Column: 41467_2021_21976_MOESM7_ESM.xlsx-Supplementary_data_4-Unnamed_2
Caption: KLF5 is a basic transcription factor that regulates multiple cellular processes via gene regulation**4**  Supplementary Data 4
Genes (209): STMN3 SGK1 TSPAN18 MMP2 S100A14 HK2 NTN4 GNA15 PCBP3 MERTK ADRB1 F2RL2 MCC ADAMTS12 MMP28 CRACD RNF43 CACNG4 RGS2 HSD3B1 LGR6 ALX4 ESM1 NEBL GAS7 TRIB2 FOXL2NB EGF MX1 STK31 SELENOP MID1 CYP4F3 SMPD1 OLFML2A S1PR3 PHACTR3 KCNJ2 CCDC136 OLFML2B DPP4 MRC2 FLG EXPH5 PLEKHG4B NLRP10 OLR1 SAMD9 CLEC2B PCDHB14 PLAT SGK2 PAPPA SELENBP1 PKDCC RSPO3 WNT5B LRRIQ1 MAPK8IP2 QPRT CDHR1 TRIM9 MYBPH FGB ARID5B CYP4F12 PROM2 NOTCH3 GPR37 FOXA2 HMGA2 SHROOM2 HPGD SOX21 SMO TCEA3 KRTAP3-2 MSMP NUDT7 NUPR1 PLEKHA2 CBS S100A9 CAMK2B C6orf141 CXCR4 ANKRD1 RAET1G FBLN5 RASL11A AKR1B10 ST14 L1CAM PTPRH RNF144A PEAR1 SPINT1 ASPNAT GLDC PDZD4 EPHB6 SLC6A14 LGSN DGKG KIF26B CDSN CSF2RA CYP4F11 LRRC8C CACNA1H CXCL5 CCNJL AKR1B15 ZFP36 SLC22A17 PRUNE2 ZEB2 NPTX1 PALM LDB2 LTBP1 FXYD6 CPE TMEM8B CLGN EPHA5 HSPB8 ATP2C2 FOXC1 AXIN2 TJP3 ZNF467 MPZL2 ZNF385D CASP14 EDIL3 ALPK3 SH3RF3 FAM131B CA12 TREM1 COL27A1 KNDC1 CHSY3 PCDH9 NTNG2 TLR4 MUC2 SPINK5 HAPLN1 SPTB MTUS1 GRHL2 ZNF804A LRRN2 GAL3ST1 WSCD1 CSRNP3 RBM47 ABCA1 ABCG2 MFAP5 BCL2A1 LAMA1 FAM43A SSTR5 SYT13 ZNF827 TP53I11 TSPEAR P3H3 ALPP GJA5 SPOCK2 ILDR2 SGPP2 ACTG2 MARCHF4 GJA3 C14orf132 RAP1GAP GJA1 ESRP1 SLCO2A1 AKR1C3 KIAA0040 BAIAP3 KCNMA1 MGAM LRATD2 RIMS1 AKR1C2 SHISA3 SERPINA1 CDH1 TCN1 SYNE1 DCDC2 FGD3 AKR1C1 MARVELD3 CEACAM6 ARNT2 C3 PLEKHA4 FABP4 VANGL2 NID2 NOVA1

Column: 41467_2021_21976_MOESM9_ESM.xlsx-Supplementary_data_6-Unnamed_1
Caption: that promoters of some genes induced by KLF5 (Supplementary Fig. 7i and Supplementary data **6**)  Supplementary Data 6
Genes (241): ETHE1 IVL FA2H PITX3 TNFAIP3 MISP NR4A3 HSPA2 S1PR4 OAS1 TTLL11 KRT86 TMC5 RPS6KA5 TLE2 ATXN1 KCNN4 CYP4F3 LMO7 JUP TJP3 CD44 SIK1 ADAMTS15 KRT6A PLEKHA2 UNC93B1 EGR1 MICAL2 DYNC1I1 PDXK ANXA9 LAT2 MYO10 AHCYL2 SH3RF2 TMEM191C ERBB3 CD82 NMNAT2 ABLIM3 FGF18 FSTL3 FLVCR2 ITPK1 GAS2L1 AOPEP ADGRE2 HOMER2 C1orf115 TMEM92 ALDH3B1 COL4A4 TINAGL1 ARHGAP23 PROCR FAM178B HEATR5A GSDME SIX2 RAET1L ADGRG1 SECTM1 ITGA2 C1orf116 MROH6 KIF12 LGALS3 IFFO1 ADA PLCG2 RIMKLB SGK1 SLC16A2 UPK2 MAP3K8 AVPI1 GGT5 WNT9A PLEKHG3 SLC7A5 CNNM4 HOXB9 CYSRT1 PLAT GGN SPRED3 IL20RB ST3GAL1 DAAM1 LLGL2 MEGF6 TRIM54 ADAMTSL4 SLPI DOK1 PPP1R3G ABTB1 CRABP2 NXPH4 NPY4R SPTB GAL3ST1 FRMD3 AFAP1L2 EEPD1 PER1 MSANTD3 SNAI1 MDGA1 EFR3B PEAR1 CPA4 CLIP2 HCST SLC25A45 PLAAT2 SLC22A31 DNAJC22 ANGPTL4 RHOF AQP6 SLC2A4 LAMA5 SYBU UNC13D LPXN CCDC85C RHOD NLRP12 PI3 LOX SLC16A5 CLIC3 SDK1 ENC1 SCNN1A KIAA0040 HES1 PLLP LOXL4 GDPD5 PLA2R1 NLRP1 SPAG4 ZNF517 FGFBP1 ITGB2 TFAP2C SYT12 LGR6 IGFBP6 GPR161 MST1R NDRG1 RNF223 KLF5 AQP5 EMP1 PLAAT3 BHLHE40 SMAD6 ZNF296 HK2 DAPK1 VSIG10 DNER FXYD3 ADCK5 VTN PLEKHA7 SLC47A2 KIAA1217 PCDHAC1 PIP5KL1 CASP9 GPRC5C TJP2 C6orf132 CITED2 ERBB2 FN1 ARMH4 TBC1D8 SMPD1 UBE2F MATN3 SEMA3B CD79A MYEOV ARMC7 NR4A2 ALS2CL CXCR4 EPOP CCDC80 MMP28 SLCO4A1 TBC1D2 CCN5 KCNK5 PLXNA2 NR4A1 VSIR CYP4F11 SUSD2 LAMA3 IGDCC4 WIPI1 P4HA3 SEMA4G LRATD2 ENTREP1 DSP MTHFR ALPP GATA6 ELF3 NFE2L3 TRIM29 GRB7 THRB STX11 SESN3 ADM MUC1 CRIP2 PDE4DIP GRK5 PDZK1IP1 PRUNE2 TCHH VGF PTHLH PRODH SACK1A TMC6 HRCT1 KLHL29 DPYSL2 MSLN

Column: 41467_2021_21976_MOESM6_ESM.xlsx-Supplementary_data_3-Unnamed_2
Caption: transcription factor that regulates multiple cellular processes via gene regulation49, and its acetylation at K**3**  Supplementary Data 3
Genes (587): TSPAN18 ADAM19 MOB3B ANXA9 CTRC RTN1 THSD4 CELSR1 KIAA1217 NFE2L3 FYN ADAMTSL4 ENC1 MX1 OASL PON3 DAPK1 ZC3H12D TMEM200C PCSK6 MYO5C LGI3 SNAI1 PROSER2 TNFRSF18 TJP3 GPX2 ZFP42 HTR7 IFIH1 TNFRSF1B ZNF114 SYNE1 ILDR2 STEAP4 TRIM29 SLC27A2 TNFSF15 CNRIP1 TNFRSF9 S1PR3 ZNF486 HMGA2 PREX1 P3H3 GRPR RAET1E SSBP2 LAMA3 IFIT2 EML1 NPAS2 RHOD ASB5 IGDCC4 CDH1 MME PLXNB3 JAG1 DTX4 RAET1G MAP1B PCDHA12 ADSS1 COL16A1 GPR87 TEX36 IFIT3 JUP CYP27A1 PADI2 FLVCR2 PRDM8 CERS4 SLC6A17 S1PR4 FBXO32 PLEKHA5 NID1 SPRED3 C1orf115 CPA4 RGMB TBC1D2 COL13A1 PODXL ZBED2 ARHGAP18 STARD8 CLIC3 ST3GAL1 LAMC2 TTLL11 FLG RSAD2 RADX CREB5 HSPA2 CYBRD1 IGFBP4 TMEM178B FOLR1 HACD4 FOS TNS4 KCNK15 APLN SEMA4G MEGF6 MARCHF3 PLA2R1 ARRDC3 IFI16 PDGFA ANO1 BST2 MMP28 LPXN DPYSL2 NMNAT2 SDK1 TFAP2C NOTCH3 SEMA3A HOATZ G0S2 AKR1C2 SMAD6 ARHGEF4 SAMD9 SESN3 ADCK5 MROH6 ARMH4 MATN2 ZNF462 GJB3 KRT14 IL11 IFIT1 KCNK5 LMO7 SLC25A45 VDR SLC16A2 ALS2CL TRIM22 MYH15 CNNM4 LAMC3 EVA1A CLDN2 FOXP1 C1orf116 MAST4 GALNT12 ATXN1 KCNJ2 CRABP2 NRP2 RASGEF1A ARHGAP26 DSP SEMA3B RASL10A ADORA2B DPYD FREM2 MECOM TMCC2 HR PARP9 SPTB CYLD GLI3 CCL5 MOSPD1 ALOXE3 TRIB2 FRAS1 VXN PHYHIP CASP14 EPHB6 IFI44 SPRY4 RAB26 TSPAN7 TMEM139 OAS1 TMEM63C ALPG TENT5C CYP4F12 CGNL1 A4GALT BMP4 TGFBR3 RIMKLB MTHFR PLPPR3 MRC2 TMEM154 PRODH GJA5 SP110 LOX PEAR1 PARD3B CAVIN2 KIT PLEKHA7 PLAAT3 TSPAN1 HERC6 MAP2 SERPINE2 WNT5A MEF2C MUC4 CALB1 EFR3B TCHH SERTAD4 AFAP1L2 ARK2C ADIRF GALNT10 AQP6 IL1RN PRICKLE4 DDX60L UNC93B1 CA12 ATF7IP2 PLEKHG3 PLPP4 SH3RF2 NRIP3 AQP2 BAG1 FLRT3 BST1 TIPE3 NR0B1 ENPP2 OAS2 NR4A2 F2RL2 KRT86 KLF5 JCAD DEFB103A TERT EPHA4 IFFO1 CYRIA ARHGAP42 ALDH3B1 ARMC7 F13A1 SAMD12 CD274 HES1 AQP3 BRSK1 ELF3 PDXK KRT17 MSLN FRMD3 PDZD4 PDGFC S100A4 CREG2 GBP5 NAT16 NPY4R NPR2 AKR1C1 SLC4A11 PLLP OLR1 SPAG4 MYO10 GDPD5 UNC13D RAMP1 SLPI AVPI1 FBP1 EPSTI1 MMP24 INPP4B CYP27C1 MUC1 SMPD1 CCN2 CHST7 BATF2 LLGL2 RAB15 ASIC1 HSH2D CYP26A1 KRT6A ANGPTL4 CLDN11 SLC6A3 PLXND1 MATN3 KRT4 LCN2 TNFRSF11A BOC IGFBP6 ITGB8 NRG1 MTUS1 CRIP2 HAP1 GLIS3 ITGB2 CD82 VSIG10 TPM1 PLEKHG4B TGM1 ABCA1 SLC34A3 MARCKS RASSF5 PARD6A IFI27 SHANK2 EXPH5 PSD4 COL4A4 ADAMTS15 CYSRT1 ADAM12 ELFN2 SNAI2 C14orf132 SHOX2 CD44 SLC39A4 AQP5 KIAA0040 ERBB3 ADGRE2 ALPP FRMD4A SPOCD1 DNAJC6 BMPER PXK SHANK1 TMEM45B ARL4C MICAL2 ABTB1 FBN1 CAMK2N1 COL17A1 IFITM1 ARHGEF37 C9orf43 NLRP12 COL4A2 TRANK1 COL4A1 EDN2 PTGES CXCL8 P3H2 MYCL CDK6 SYT12 TNIK SLCO2A1 SGK2 MPRIP BEAN1 MPZL2 SLC22A31 SERINC2 SUSD2 STON2 KRTAP2-4 ERBB2 TMC5 THRB MAP3K8 HRNR PIP5KL1 MISP SCNN1A THBD PRR15 SYBU MYEOV SPEG RASD1 CASP9 ZEB2 NFASC RIMKLA ARHGEF40 TMIE FBLN5 PDLIM2 EEPD1 IL31RA IL32 PLCG2 SGK1 OAS3 NLRP1 JUN LASP1NB SHROOM3 PPM1E PTPRU DKK3 AMOT ARID5B NTN1 SLC1A3 TBC1D8 TMC6 MUC16 PI3 MMP1 GALNT6 SRRM3 ADGRG1 ABLIM3 FGFBP1 TMEM156 SIK1 NAV3 SCN9A ABTB3 CORO2B ANTXR2 HOXB9 NPTX1 MX2 THBS1 CALB2 NFATC2 TNC SPOCK2 ARHGAP23 PLAAT2 ITGB3 SAMD9L CASP4 BHLHE41 KCNG1 KLHL29 PALM LGR6 FN1 IL12A TIGD3 VSIR DPP4 CEACAM6 ARMCX1 CBR3 SOX9 SLC47A2 RIMS4 COL4A3 CRB2 KRT81 FOXO1 SLAMF7 MOXD1 DDX60 MID1 MFAP5 BASP1 NR4A3 TMEM170B CCN5 KCTD12 SERPINB7 PBX1 FOXC1 ELOVL6 NAV2 PAPPA DTNA ADA GATA6 APCDD1L GPRC5C PCSK9 PLAAT4 SCEL NPW LIMD2 PRUNE2 ZNF296 WNT9A GBP2 ISG15 TNFAIP3 DAW1 FSTL3 MPP1 CD79A ZNF517 C6orf15 PLEKHA2 C6orf132 SPDEF HSPB8 IFI44L CRIP1 CMTM3 PTPRH MAMLD1 RHOV P4HA3 SLCO4A1 LBH SLC52A3 TMOD2 DAAM1 SLC22A3 SCARF1 IL2RG HDAC9 DOCK10 HAS3 SLCO1B3 GNG2 FA2H CXCR4 JPH1 PDLIM3 RAC2 VGF TNNC1 PER1 PLAT SNCG RNF128 RPS6KA5 SERPINA1 NR4A1 CLCN4 CRISPLD2 VTN RNF208 RNF144B TRIM2 VASN LGALS3 KRTAP2-3 TAS1R3 GKN2 MDGA1 GRB7 FXYD3 LOXL4 EIF4E3 CDR2L CGN BARX2 CACNA2D2 CDSN PLXNA2 C6orf141 GAS2L2 GSDME CYP4F3 IVL IFI6 CYP4F11 SLC16A5 EPB41L4A EMP1
